Source: Rummagene, which extracts columns of genes from supplementary tables. Genes are given as human symbols even where the study used another organism, and not in the table's order.

Genes (12): POLH, LPIN1, SLC27A1, MMAB, FARSB, PNPLA2, POLA2, POLK, POLI, POLD4, SLC29A1, ACSL5
Column: 41598_2022_Article_14721.nxml--Drug_chemical
Caption: for other cancer types, but which have not yet been tested for GBM (Fig. **1**)  Selected chemicals from the priority list for in vitro testing. Interactions for afuresertib were derived from Comparative Toxicogenomics Database (CTD) Oct 202046, and interactions for all other compounds derived from The Drug-Gene Interaction database (DGIdb) Nov 2020, v4.2.045. Gene relevance refers to the summation of the occurrence (extended choke point) and the topological importance (centrality score by PageRank). The stoichiometry of a reaction related to ACSF2 can be found in Supplementary Table S2AfuresertibACSL5FARSBLPIN1MMABPNPLA2POLA2POLD4SLC27A1SLC29A1PyrogallolPOLKFormononetin3-O-methylquercetin (Isorhamnetin)POLHPOLITaxifolin

Genes (94): NUP54, PLPP5, ABCB6, CPT1C, DGUOK, NUP188, WARS1, POLL, GARS1, NUP214, COX7A1, PLPP1, NUP133, POLG, IARS1, COX4I1, COQ6, LIPE, NUP42, ABHD5, COX7A2, COX5B, COX8A, NUP43, GUK1, CYP4V2, CYP26B1, APIP, AGPAT4, ABHD6, POM121, ACSBG1, COX6B1, LARS1, KARS1, FARSA, NUP62, CDS2, POLE4, NUP93, NUP98, SLC5A6, ACSF3, MYBBP1A, RANBP2, TPK1, SARS1, COX7B, CRAT, DAGLA, HSD17B4, MARS1, SEH1L, PLPPR2, NME7, NUP58, ACOT2, NME3, COX6A1, COX6C, CARS1, RARS1, POLG2, POLM, PLPPR4, MRI1, NUP88, TPR, REV3L, SEC13, RRM2B, GALE, MMAA, NME2, NUP160, SLC46A1, MBOAT2, AASDH, SLC27A4, PLPP3, CPOX, EPRS1, SLC29A2, HADHB, NME6, DAGLB, GUSB, NARS1, QARS1, DDX19B, NUP153, TARS1, TXN2, LCLAT1
Column: 41598_2022_14721_MOESM1_ESM.xlsx-never_targeted-Dataset_S1_94_168_genes_for_which_no_reasonable_interacting_drug_or_chemical_was_found; 41598_2022_14721_MOESM1_ESM.xlsx-never_targeted-Unnamed_1
Caption: derived at Queen’s Medical Centre, Nottingham, authenticated using short tandem repeat genotyping (Supplementary Table **S1**)  Supplementary Information

Genes (168): ABHD6, LCLAT1, ACOT7, CDS2, NUP85, GPAT4, WARS1, AARS1, HSD17B4, AGPAT1, AGPAT5, NUP188, POLK, RRM2B, POLA1, NME6, COX5A, POLL, GPAM, NME2, TPR, RAE1, SLC5A6, NME7, PLPPR4, VARS1, ACOX3, DAGLB, HSD17B10, CDS1, NUP98, SEC13, CARS1, GALE, SLC27A4, COX7A1, NUP153, AHCTF1, POLG2, ACSBG1, POLD3, LARS1, HADH, ACSL6, TXN, RRM1, AGPAT3, KARS1, COX4I1, ECHS1, POLA2, NUP160, NUP93, PNPLA2, ACAA1, NUP58, MMAA, COX7A2, ABHD5, POLE, DAGLA, SEH1L, ACSL3, DGUOK, COX6C, NME3, CRAT, TARS1, NARS1, NUP42, LPIN1, HMOX2, AASDH, REV3L, NME1, GUSB, LPIN2, LIPE, TXN2, ACSF2, NME4, EPRS1, ACAA2, NUP107, HADHA, SLC29A1, CPT1A, POLI, TXNRD1, ACSL4, PKM, PLPP5, ACOT2, MYBBP1A, CYP4V2, QARS1, YARS1, FASN, NUP35, PLPP3, NDC1, CPT1C, GLE1, AAAS, CPOX, ACSF3, POLE4, ABHD12, NUP62, POM121, HARS1, POLD2, COX5B, NUP88, NUP54, ACOT8, APIP, FARSB, COX8A, FARSA, MRI1, AGPAT4, POLG, POLM, COX6B1, NUP50, POLH, IARS1, POLE3, DARS1, DDX19B, MMAB, POLB, SARS1, NUP214, COX6A1, HADHB, SLC46A1, TENT4A, GARS1, SLC29A2, RANBP2, RFC5, SLC27A1, CYP26B1, POLD4, NUP205, ACSL5, ABCB6, NUP155, GAPDH, ACOX1, RARS1, ACSL1, PLPPR2, NUP43, TXNRD2, MBOAT2, COQ6, COX7B, MARS1, COX7C, NUP210, PLPP1, TPK1, MGLL, NUP133, GUK1
Column: 41598_2022_14721_MOESM1_ESM.xlsx-full_genes_un-Upregulated_genes_associated_to_essential_reactions_classed_as_either_double_chokepoints_topologically_important_or_both; 41598_2022_14721_MOESM1_ESM.xlsx-full_genes_un-Unnamed_1
Caption: derived at Queen’s Medical Centre, Nottingham, authenticated using short tandem repeat genotyping (Supplementary Table **S1**)  Supplementary Information

Genes (74): HARS1, ACOT7, GLE1, POLI, AGPAT5, SLC27A1, MGLL, ACSL6, GPAM, AGPAT3, MMAB, POLD4, POLA2, AARS1, NUP50, RFC5, CPT1A, HADH, POLE, FARSB, NDC1, TENT4A, SLC29A1, ABHD12, POLD2, CDS1, ACSL1, ACSL3, ACSF2, COX5A, DARS1, LPIN1, VARS1, NUP107, AAAS, AHCTF1, AGPAT1, NUP205, LPIN2, GPAT4, ACOX1, PKM, NME4, RAE1, POLB, TXN, RRM1, ACOT8, NUP35, GAPDH, ECHS1, HMOX2, NUP85, POLK, ACSL5, ACAA1, COX7C, ACSL4, PNPLA2, ACOX3, POLA1, NME1, YARS1, ACAA2, FASN, HADHA, NUP155, TXNRD1, POLE3, TXNRD2, POLD3, POLH, NUP210, HSD17B10
Column: 41598_2022_14721_MOESM1_ESM.xlsx-targeted_genes-Genes_with_a_proven_interaction_according_to_the_selected_databases; 41598_2022_14721_MOESM1_ESM.xlsx-targeted_genes-Unnamed_1
Caption: derived at Queen’s Medical Centre, Nottingham, authenticated using short tandem repeat genotyping (Supplementary Table **S1**)  Supplementary Information

Paper: PMC9249780
